Paper: PMC9235173
Gene lists read by software from the paper's tables and supplementary files (Rummagene). Names were converted to human gene symbols, whatever the organism studied; row order is not kept.

Column: 40164_2022_Article_292.nxml--Gene
Caption: reprogrammed pathways or biomarkers related to metabolism in CLL (shown in Tables 2 and **3**)  Biomarkers in reprogrammed pathways related to metabolism in CLLBTKZAP-70Spleen tyrosine kinase (SYK)LynSprouty2CD5CD40
Genes (6): SI, AKT1, ATM, EZH2, TP53, MYC
